Paper: PMC10036376
Gene lists read by software from the paper's tables and supplementary files (Rummagene). Names were converted to human gene symbols, whatever the organism studied; row order is not kept.

Column: Table_1.xlsx-Sheet1-Table_S1_Disease_Characteristics_and_medication_usages
Caption: confounding factors in downstream microbiome analyses. The characteristics and medication usages are listed in **Table S1**  Click here for additional data file
Genes (19): FAU ID1 PSMD1 RPS13 RPS15 RPS16 RPS17 RPS18 RPS19 RPS20 RPS21 RPS23 RPS24 RPS25 RPS26 RPS27 RPS28 RPS29 RPS5
